Paper: PMC3216312
Source: Rummagene, which extracts columns of genes from supplementary tables. Genes are given as human symbols even where the study used another organism, and not in the table's order.

Column: CDI2012-797180.nxml--Gene
Caption: associated with viral selection, including rs3758105 (intronic A/G SNP) in the ST3GAL1 gene [64] (**Table 2**)  Genetic polymorphisms of interest in H5N1 susceptibility and severityMBL2MxAOAS1CCR5CCR2TLR3
Genes (6): CCR2, TLR3, MBL2, CCR5, OAS1, MX1
